Paper: PMC9740606
Source: Rummagene, which extracts columns of genes from supplementary tables. Genes are given as human symbols even where the study used another organism, and not in the table's order.

Column: ijms-23-15059.nxml--Gene
Caption: by a slight increase in luciferase protein level and translation efficiency (Figure 2 and **Table 2**)  Expression of genes coding for proteins (mRNA levels *) which may be engaged in modulation of translationABCE1CNOT6/CCR4CNOT7/CAF1CNOT8/CAF2CSDE1DDX17DDX3XDDX3YDDX5DICER1EEF2EIF2C1/AGO1EIF2C2/AGO2HNRNPH1HNRNPLHNRNPMHNRNPUHSP90AA1HSP90AB1HSPA1AHSPA5HSPA8IGF2BP2IGF2BP3MKNK2PABPC1PABPC3PABPC4RBM14SRP14SYNCRIPTNRC6B
Genes (27): SYNCRIP, MKNK2, IGF2BP2, DDX3Y, HSPA5, ABCE1, CSDE1, SRP14, EEF2, HNRNPM, PABPC4, RBM14, DICER1, IGF2BP3, HNRNPH1, PABPC1, HSP90AB1, DDX3X, DDX17, HSP90AA1, PABPC3, HSPA1A, TNRC6B, DDX5, HNRNPL, HSPA8, HNRNPU
